Paper: PMC11294277
Gene lists read by software from the paper's tables and supplementary files (Rummagene). Names were converted to human gene symbols, whatever the organism studied; row order is not kept.

Column: IH_2400047_Supplemental_1.pdf-0-Unnamed_0
Genes (13): CCL5, IL17A, IL4, IL5, IL10, CXCL1, IL6, IL15, IL7, CXCL10, IL2, CCL2, IL13
